Paper: PMC9816059
Gene lists read by software from the paper's tables and supplementary files (Rummagene). Names were converted to human gene symbols, whatever the organism studied; row order is not kept.

Column: 41388_2022_2537_MOESM15_ESM.xlsx-MT-vs-MA_gene-gene_id
Caption: prediction. The results of RNA-seq data analysis are presented in Supplementary File 2 and **3**  Supplementary file 3-MT-vs-MA-heatmap.reorder_cluster_result
Genes (39): ADIPOQ AMTN BIRC7 CHIA CHRNA9 CLEC19A COL10A1 COL11A1 CST1 CST2 DCSTAMP DGKK DLX5 ECEL1 ELF5 ESM1 FGB FLG2 GPR119 GRIK1 HOXC6 IGLON5 KCNJ16 KRT24 LBP LIX1 MYOC PMP2 RIMS4 RPTN SERPINB11 SERPINB3 SLC35G5 SLC6A4 SOX11 SPMIP5 THRSP TM4SF19 WT1

Column: 41388_2022_2537_MOESM14_ESM.xlsx-PT-vs-PA-_gene-gene_id
Caption: protein interaction prediction. The results of RNA-seq data analysis are presented in Supplementary File **2**  Supplementary file 2-PT-vs-PA-heatmap.reorder_cluster_result
Genes (40): ADIPOQ AQP4 ASB11 ATP4A ATP4B BIRC7 C14orf180 C17orf78 C4BPA CAMKV CEMIP CPA2 CST1 DCSTAMP DEFA5 FRMPD4 GIP HOXC13 HOXC9 IL11 IL24 KLK8 KRT24 MUC21 MYOC NXF2B PADI3 PAEP PGA4 PNMA6E POTEE POTEF RAET1L SERTM1 SLC7A10 STRA6 TMPRSS15 TRARG1 WIF1 ZNF114
